Gene lists read by software from the paper's tables and supplementary files (Rummagene). Names were converted to human gene symbols, whatever the organism studied; row order is not kept.

Genes (11): CYP2B6 CYP2C19 CYP2C9 CYP2D6 CYP3A5 DPYD HLA-B SLCO1B1 TPMT UGT1A1 VKORC1
Column: v1.xml-Table_1-Gene; 41397_2026_436_MOESM1_ESM.docx-0-Gene

Genes (8): CYP2B6 CYP2C19 CYP2C9 CYP2D6 DPYD HLA-B SLCO1B1 TPMT
Column: 41397_2026_436_MOESM4_ESM.docx-0-Gene

Paper: PMC13808888
